Gene lists read by software from the paper's tables and supplementary files (Rummagene). Names were converted to human gene symbols, whatever the organism studied; row order is not kept.

Genes (5): IL10 IL17A IL23A IL6 TGFB1
Column: WJG-26-1912.nxml--Genes
Caption: two stages (early and advanced) of CRC patients, the t-test revealed significant elevation of Foxp**3**  The local gene expression in inflammatory bowel disease patients compared to that in advanced colorectal cancer casesdCt ± SDInflamed tissueFoxp3TGFB1IL-10IL-6IL-23AIL-17A

Paper: PMC7201144
